Paper: PMC3525611
Source: Rummagene, which extracts columns of genes from supplementary tables. Genes are given as human symbols even where the study used another organism, and not in the table's order.

Column: onci-1-1557.pdf-15-TAAs
Genes (8): DEPDC1, ERBB2, KIF20A, KIF20B, LY6K, MUC1, NUF2, WT1

Column: onci-1-1557.pdf-18-TAAs
Genes (8): FLT1, IGF2BP3, IMP3, LY6K, MUC1, NUF2, RNF43, TTK
